Paper: PMC12619422
Gene lists read by software from the paper's tables and supplementary files (Rummagene). Names were converted to human gene symbols, whatever the organism studied; row order is not kept.

Column: 12920_2025_Article_2227.nxml-Table_1-Gene
Genes (8): EFL1, RPS19, NIPBL, NFIX, RAB18, TBCK, RPS7, AIFM1
